Paper: PMC8882981
Source: Rummagene, which extracts columns of genes from supplementary tables. Genes are given as human symbols even where the study used another organism, and not in the table's order.

Column: Table1.docx-0-AASS
Caption: Click here for additional data file
Genes (36): RARB, SIX6, PRDM5, NTF4, LSS, TRPM3, FBN2, EPHA2, SMAD3, PEX13, B4GAT1, ADAMTSL2, CETP, ANTXR1, TBX1, GLIS3, ZNF469, SALL2, VSX2, SPG7, PEX6, HCCS, C12orf57, COL11A1, CRYAA, CRYGA, FTL, P3H2, LDLR, DCN, MIP, COL4A3, GDF3, NDP, ITM2B, TMEM114

Column: Table1.docx-0-ABCA1
Caption: Click here for additional data file
Genes (34): TSPAN12, SMAD7, FYCO1, COL4A4, EPYC, GDF6, NDUFB11, GNAQ, PEX14, LTBP2, CRYAB, SRD5A3, PRPS1, DHCR7, HGSNAT, BCOR, TMEM126A, SBF2, COL11A2, TCF4, SLC16A12, ADAMTSL4, WDR36, PEX7, APOA1, CHD7, LEMD2, OCRL, RAX, JAG1, CRYGB, PAX2, MTRFR, FGFR2

Column: Table1.docx-0-ABCB6
Caption: Click here for additional data file
Genes (34): RXYLT1, CRYGC, TDRD7, GALK1, WFS1, CASK, LGR4, SEMA3E, FLNA, UBIAD1, LUM, PRSS56, DNAJC19, PIGN, PEX16, OLFM2, KCNJ13, COL4A5, AFG3L2, SMOC1, STRA6, PAX3, HMGB3, BEST1, GEMIN4, CHMP4B, CRYBA1, RBP4, ERCC2, COL15A1, NDUFS1, ASB10, SLC25A46, GNPAT

Column: Table1.docx-0-ABHD12
Caption: Click here for additional data file
Genes (35): MAB21L2, GALNS, HMX1, TMEM70, GFER, GNPTG, STS, KERA, CRYBA2, SLC33A1, MMP2, CRYGD, COL17A1, UNC45B, PIKFYVE, TEK, ASPH, FOXC1, BFSP1, EDN3, LIFR, OPA1, RDH11, AGBL1, SH3PXD2B, WRN, NEUROG1, CAV1, CHRDL1, PAX6, SNAI2, PTCH1, PEX19, COL8A2, ERCC6

Column: Table1.docx-0-ACO2
Caption: Click here for additional data file
Genes (35): GJA1, TMEM98, OPA3, YAP1, ATOH7, RECQL4, PXDN, COL9A1, SLC38A8, ESR1, SHH, FOXC2, PITX2, MAF, CRYGS, GSN, EDNRB, PEX2, MSMO1, HSF4, BFSP2, PEX1, SUOX, CRYBA4, GALT, COL18A1, KRT12, CHST6, AGK, SORD, VAX1, CAV2, LIM2, NHS, TENM3

Column: Table1.docx-0-ADAMTS10
Caption: Click here for additional data file
Genes (35): EYA1, RAB18, COL1A2, IARS2, LMX1B, RET, ZEB1, MCOLN1, CISD2, CBS, PITX3, OPTN, GJA3, SIL1, AGPS, CTDP1, PEX26, TMX3, SOX10, MYLK, EGR1, COL9A2, NOD2, SLC39A13, GSTM1, ATXN1, GAS7, PEX10, VCAN, FOXD3, BMP4, TFAP2A, KRT3, CRYBB1, TACSTD2

Column: Table1.docx-0-ADAMTS17
Caption: Click here for additional data file
Genes (35): SLC4A11, PEX3, ZEB2, MFN2, SOX2, GSTT1, PEX11B, CLPB, AIRE, RTN4IP1, NOTCH2, BMP7, LOXHD1, MYOC, LAMB2, PNPT1, OTX2, RAB3GAP1, TGFBI, IDUA, AUH, SIPA1L3, GBA2, COX7B, FOXE3, VIM, TNFAIP3, CRYBB2, CDKN2B, ELP4, CYP1B1, TBC1D20, HYCC1, COL2A1, GJA8

Column: Table1.docx-0-ADAMTS18
Caption: Click here for additional data file
Genes (34): B3GLCT, LCAT, LOXL1, OVOL2, FBN1, PEX12, CPAMD8, EPG5, ALDH1A3, IKBKG, NAA10, COL4A1, GUSB, NR2F1, VSX1, MFRP, GLB1, CYP4V2, TRIM44, SLC4A4, CLU, TMCO1, SIX1, ZFHX4, POLG, GCNT2, SALL1, SOX9, BTD, RAB3GAP2, CRYBB3, FOXF2, PEX5, TBK1
